Paper: PMC9834024
Source: Rummagene, which extracts columns of genes from supplementary tables. Genes are given as human symbols even where the study used another organism, and not in the table's order.

Column: main.nxml--Gene
Caption: caused by PM4+D was effectively suppressed by KRGE, thereby reducing the aggravation of inflammation (**Table 1**)  Sequence of probes for Real-Time PCRGAPDHRiNOSCXCL-1COX-2MIP2TNF-ɑIL-6IL-17TRPA1TRPV1MUC5AC
Genes (7): GAPDH, IL17A, IL6, MUC5AC, PTGS2, TRPA1, TRPV1
